Paper: PMC6547869
Gene lists read by software from the paper's tables and supplementary files (Rummagene). Names were converted to human gene symbols, whatever the organism studied; row order is not kept.

Column: JEM_20182304_TableS3.xlsx-Sheet1-Unnamed_1
Caption: Table S3 (Excel file)
Genes (7): DCHS1, MRGPRX3, NCF4, PIDD1, PTAFR, TTC28, TUBA8
